Paper: PMC5648517
Source: Rummagene, which extracts columns of genes from supplementary tables. Genes are given as human symbols even where the study used another organism, and not in the table's order.

Column: 12864_2017_4205_MOESM2_ESM.xlsx-cluster_II-genesymbol
Caption: Differential miRNA expression analysis revealed five expression clusters (I-V, Fig. **2**)  A complete overview of miRNAs obtained from cluster I-V,their high scoring predicted negatively correlated targets and KEGG enriched associated pathways. In a separate tab the 20% highest scoring targets per miRNA (as assessed by miRmap score) not filtered by correlation is provided. Differential expressed mRNAs of pairwise comparisons between the immature, prepubertal and pubertal testis stages are also provided together with their respective Rlog normalized expression values in separate tabs. (XLSX 6839 kb)
Genes (9): PDSS1, ADCY1, PMVK, ADCY6, GNAI2, AKT1, HMGCS1, ARAF, PIK3R3

Column: 12864_2017_4205_MOESM2_ESM.xlsx-cluster_III-genesymbol
Genes (17): PRKAG2, APC2, CAMK2A, SLC8A2, SMO, DAAM1, CREB1, FZD10, GNAI2, SLC8A1, ADCY1, MYLK4, AKT3, ADCY6, JUN, BOC, NFATC1

Column: 12864_2017_4205_MOESM2_ESM.xlsx-cluster_V-genesymbol
Genes (49): DAAM1, MTMR14, FOXO4, PDE3B, BCL2L1, ATG9A, AMBRA1, GNG7, NFATC2, SMAD4, PRKCE, INSR, IRS1, GRM1, WNT3, DTX1, SESN1, NUMBL, CDK6, PIK3R1, APC2, ATG2B, WDR59, PPP3CA, NOS1, ADAM17, CSNK1E, IGF1R, BCL6, CAB39, DAPK3, ULK1, SPHK2, FZD10, PIK3R3, MKNK2, CCN2, AKT3, ADCY1, WNT4, LAMP1, SESN3, CREBBP, SLC8A2, ZFYVE1, TSC1, NFATC1, MTMR3, ZMAT3
